Paper: PMC3991747
Source: Rummagene, which extracts columns of genes from supplementary tables. Genes are given as human symbols even where the study used another organism, and not in the table's order.

Column: supp_eru092_jexbot111013_file001.pdf-23-Unnamed_0
Caption: Supplementary Data
Genes (6): C2, C3, C4A, C5, C6, C7
